Paper: PMC3428653
Gene lists read by software from the paper's tables and supplementary files (Rummagene). Names were converted to human gene symbols, whatever the organism studied; row order is not kept.

Column: 1755-8794-5-28-S3.xls-Sheet1-Gene_symbol
Caption: correlation was observed for most of the genes across the three platforms (Additional file **3**)  Additional file 3 Table S2. Validation of few differentially expressed genes by QPCR  Click here for file
Genes (11): ANKRD9, ARHGAP15, CA1, GPX1, HBA1, HBB, IRF8, OXSR1, SNX12, TNK2, TPM4

Column: 1755-8794-5-28.pdf-6-OSBPL6
Genes (42): AHSP, ANK1, ANKRD9, BCAM, BSG, CCRL2, CD2AP, CD36, CDC42EP1, CETN2, CISD2, ERMAP, FECH, GYPA, GYPB, GYPE, HBA1, HBB, HBD, HLA-DPA1, HLA-DRB5, IFI27, IFI44, IFI44L, IFIT1, IL1B, IL1R2, IL1RAP, IL3RA, ITSN1, MSMO1, PRDX2, SDSL, SELENBP1, SMOX, SNX4, SORL1, TAL1, TBC1D22B, TCP11L2, TFR2, TNS1

Column: 1755-8794-5-28.pdf-7-HBE1
Genes (21): AKAP19, BBOF1, C1orf105, C4B, C4BPA, CNPPD1, CYSTM1, DEPP1, FAXDC2, GASK1B, HBG1, HBM, HBZ, HEMGN, IL40, KEL, KLF1, PITHD1, RGCC, RLIG1, SLC18B1

Column: 1755-8794-5-28.nxml--Symbol
Caption: generally larger magnitude than those from the arrays, with RNA-seq values ranging up to **1**  Selected Differentially Expressed Genes Grouped by Pathways of InterestBCAMBCL2L1BMP2KBNIP3LDAPK2DDB1DDX3YDDX60DHX29DOCK5GDF15GSPT1A4GALTACP1ACSL6ACSM3ALOX5APAQP9ARHGEF12ATP6V1DBPGMRANBP10RAP1GAPRASSF2RGS2SERPING1SERPINI1TFDP1TFR2TMEM86BTRAK2UBE2OALAS2CA1CA2GLRX5GPX1NCOA4NFIXOATOSBP2OSBPL6PRDX2SC4MOLSDSLSELENBP1SMOXSNX4SORL1TNS1CCRL2CD2APCD36CDC42EP1CETN2CISD2HLA-DPA1HLA-DRB5IFI27IFI44IFI44LIFIT1IL1BIL1R2IL1RAPIL3RAITSN1TAL1TBC1D22BTCP11L2ANK1ANKRD9BSGERAFERMAPFECHGYPAGYPBGYPEHBA1HBBHBDHBE1HBG1HBMHBZHEMGNKELKLF1C10orf10C12orf29C13orf15C14orf45C17orf99C1orf105C1orf128C2orf24C2orf88C4BC4BPAC4orf18C5orf32C5orf4C6orf192C7orf54
Genes (104): A4GALT, ACP1, ACSL6, ACSM3, AHSP, AKAP19, ALAS2, ALOX5AP, ANK1, ANKRD9, AQP9, ARHGEF12, ATP6V1D, BBOF1, BCAM, BCL2L1, BMP2K, BNIP3L, BPGM, BSG, C1orf105, C4B, C4BPA, CA1, CA2, CCRL2, CD2AP, CD36, CDC42EP1, CETN2, CISD2, CNPPD1, CYSTM1, DAPK2, DDB1, DDX3Y, DDX60, DEPP1, DHX29, DOCK5, ERMAP, FAXDC2, FECH, GASK1B, GDF15, GLRX5, GPX1, GSPT1, GYPA, GYPB, GYPE, HBA1, HBB, HBD, HBE1, HBG1, HBM, HBZ, HEMGN, HLA-DPA1, HLA-DRB5, IFI27, IFI44, IFI44L, IFIT1, IL1B, IL1R2, IL1RAP, IL3RA, IL40, ITSN1, KEL, KLF1, MSMO1, NCOA4, NFIX, OAT, OSBP2, OSBPL6, PITHD1, PRDX2, RANBP10, RAP1GAP, RASSF2, RGCC, RGS2, RLIG1, SDSL, SELENBP1, SERPING1, SERPINI1, SLC18B1, SMOX, SNX4, SORL1, TAL1, TBC1D22B, TCP11L2, TFDP1, TFR2, TMEM86B, TNS1, TRAK2, UBE2O
